Paper: PMC6168697
Gene lists read by software from the paper's tables and supplementary files (Rummagene). Names were converted to human gene symbols, whatever the organism studied; row order is not kept.

Column: FEB4-8-1722-s003.xls-3-3_KEGG-Gene_Name
Caption: predicted by dysregulated circRNAs should be high homology (searching for the miRNAs in miRBase; **Table S3‐1**)  Table S3. miRNA–circRNA network  Click here for additional data file
Genes (7): PHC3, LRRK2, IKBKB, VAV2, CR2, RBL1, MAP2K4

Column: FEB4-8-1722-s001.xls-novel_circRNAs-Gene_Name
Caption: a total of 825 circRNAs were found in pairs of CS and TS samples (**Table S1**)  Table S1. Information for the novel circRNAs  Click here for additional data file
Genes (415): SLC25A3, FCHSD2, TCP1, DISC1, ATXN2L, FOXN2, WNK1, SEC24A, ZC3H6, GFPT1, FKBP8, MBD2, CDC14A, EPB41, FLVCR1, ZNHIT6, LYST, TRAPPC9, COPA, PARD3, PPP6R3, PUM2, RHOT1, NECTIN3, SWT1, RAB23, PRKDC, IDE, PLCB1, SGPL1, DTNBP1, ARID4B, ZC3H7A, SMAD4, RUFY2, CHD2, CCNI, AIMP1, SLC33A1, SON, HDAC9, NSD2, PIP4K2A, MX2, NFATC2, TTC4, STIP1, ENPP2, RPRD1B, MARCHF7, PDS5A, ZMYM5, USP33, P4HA1, TBC1D5, TPD52, BRD4, TNS3, CMAS, PLXNC1, ATG2B, PLPP1, GSPT1, NIPBL, ARHGAP26, GBA1, KRIT1, TRPM7, TTC13, DCUN1D1, ARGLU1, AP1AR, ATP9A, USP18, HSPA4, SETD3, ANKRD12, NONO, MBNL1, SCPEP1, SPPL2A, TRAPPC11, POLDIP3, ANKRD17, SARNP, PHC3, CHD8, MACROH2A1, TEX9, ZNF292, CNOT6L, ARPP19, MTFR1, ATAD2, MRPL42, ATP11C, SELENOI, SUSD3, TBC1D22A, IL6R, UNC13C, RGS10, TASOR, SH3PXD2A, RLIG1, QRICH1, USP8, NCOR1, PDK1, GTF2E2, RAD23B, SLC4A7, CPSF3, ACADM, SRBD1, UCHL3, STT3B, PTGES3, INO80D, XRCC5, UBXN7, PAN3, TBC1D14, PPP4R3B, MIB1, PTBP3, KDM5B, SENP5, MDFIC, QSER1, ST7L, SLC38A9, DIMT1, TIPRL, AVL9, CDC42BPB, CTSS, CSDE1, CEP135, TCERG1, SYNCRIP, SDK2, ATF7IP2, FCHO2, MINDY3, OBI1, XPO4, UBAC2, EMC2, ITGA4, KMT2E, NAA35, GOLGA4, ZMYM4, ROCK1, TMOD3, RSF1, PAK2, RC3H1, NUCKS1, SH3GLB1, TMEM154, AFDN, ZMYND8, CHD1, FAM13B, PIK3C2B, SMARCA5, PHTF2, ANKFY1, USP7, RABGEF1, CR2, CLIP1, RNF111, SATB1, DENND4C, MPDZ, TASOR2, BRD10, PARL, TMEM237, ARHGAP12, INTS10, MAP3K2, CUL1, TPX2, FNBP1, RAB10, ACSS3, STARD7, PRPF40A, CEP63, CDK13, EML4, KANSL1L, PSPC1, SEC62, TUT4, NID2, RNF13, ATAD1, TXNL1, DDHD2, OSBPL9, SEC24B, ARHGEF6, TMEM131, LYRM7, ECPAS, CEP20, SBSPON, PTPN9, MAGT1, ACOX1, VTA1, EXOC2, KDM3A, LRRK2, LRCH1, MTMR1, STAG2, ZCCHC7, TTK, UROS, ITCH, NKAP, GNL3, YME1L1, MRTFA, TTLL7, MAP2K4, PSIP1, ANTXR2, BAZ2B, CHST15, NUP98, SAE1, BRAF, USP24, RNF138, ODR4, TTL, BIRC2, ADPRM, SLAIN2, LTO1, CDH2, TTC3, ARHGAP10, FHIP2A, WWP1, SMC6, RBL1, ERI3, LDB2, AGGF1, MTMR2, APBB2, LIFR, TOGARAM1, NR1H3, SENP7, MCMBP, CACNA1E, CDK8, MPHOSPH9, WDR33, NF1, TEX10, ASXL2, C2orf42, NCOA6, NUCB1, METTL9, GSR, PKN2, DNAJC14, CANX, ZFAND6, OSBPL1A, RHBDD1, PHKB, DYNC1LI1, EMSY, DEK, GPATCH11, MTERF3, WDFY3, MEMO1, DIAPH2, TLK1, ATF7IP, RUFY1, ZDHHC7, LAPTM4B, GTF2I, NIBAN3, NR2C1, CNOT11, MORC3, TMEM161B, PPP2R5A, FOXK2, LPXN, ARHGEF40, SNX27, PARP1, NKTR, RBM6, UXS1, INO80, PRKAR1A, ESCO1, TESK2, NFAT5, MARCHF6, TOX, SMC4, SMAP2, DIP2B, ECH1, USP30, XRN1, WAPL, HEATR5A, WDR7, RAB3GAP2, USP46, HPS5, CNN2, ELL2, TOP2B, SNX9, TANK, SNX14, SETX, BAG1, CNOT1, CBL, CUL5, ZNF280D, TAF4B, PBX3, BDP1, RCHY1, FAM114A2, LSM14A, MKLN1, CCDC149, AHI1, NDUFS1, ATP6V0A2, SLC30A7, DCUN1D4, AP2A1, INVS, NELFCD, ATG4C, RANBP9, IDH2, MPHOSPH8, PSME4, NAA15, FAM117B, TBC1D8, TGFBRAP1, TOP1, ZC3H14, VAV2, PDCD4, DNAJB7, AGBL3, RRP15, RNF121, SDAD1, PAPOLA, NDFIP2, TUT7, DHX16, IKBKB, STX12, MTHFSD, ZMYND11, TENT2, REL, SS18, BRD7, PPIG, SNTB2, EXOC1, OTUD4, MSH3, XRN2, DCP2, RPRD2, EHBP1, NDUFV2, POGZ, SLC9A6, TMEM43, CARMIL1, QKI, EPS15, MAN1A2, LCP1, USP4, IL6ST, ATXN2, MYCBP2, CHD7, ERBIN, JMJD1C, TLK2, ENAH
